Source: Rummagene, which extracts columns of genes from supplementary tables. Genes are given as human symbols even where the study used another organism, and not in the table's order.

Genes (14): CD68, BCL6, CD163, CD40, CD44, GZMA, GZMB, BCL2L11, SMN1, CD4, CEACAM8, PTPRC, CD34, BAD
Column: EJI-55-e202451386.nxml-TABLE_1-Unnamed_0

Paper: PMC11739671
